Paper: PMC6398263
Source: Rummagene, which extracts columns of genes from supplementary tables. Genes are given as human symbols even where the study used another organism, and not in the table's order.

Column: 13148_2019_619_MOESM3_ESM.xlsx-Down-regulated-SYMBOL
Caption: Among 12,122 differentially methylated sites, **3**  Table S4. The list of genes transcriptionally affected by methylation of significantly expressed methylation probes within promotor regions. In this table, meaning of the “mean_AB”, “mean_C”, “FC” and “p” is the same asdescribed in “Additional file 1: Table S2”. (XLSX 119 kb)
Genes (127): TBC1D10C MYOM2 ZNF677 ISL1 CCR9 ZSCAN18 SATB1 TCF7 CYTL1 DPP6 NECAB1 BNC1 APBA2 EYA4 BHLHE23 RCSD1 RAB37 SPMIP5 CD3D ZNF709 HTR5A FAM169A ST8SIA2 SORCS1 TESPA1 GALNT17 ARHGAP15 GRM6 CD2 ZNF132 EDNRA ZNF85 CARMIL2 NTRK3 NPTX2 ZNF229 COL26A1 HPGDS ASTN2 RHOH MYO15B CDH3 PCDHGA7 ARPP21 GFI1 ZNF385B NKX2-8 ROBO3 DNTT CCDC181 ZNF662 GDF10 VIPR2 ZSCAN1 EGFLAM ZBTB16 TAFA5 PMP22 ZNF492 LAYN TMEM26 STK32B CRABP2 BEX1 ST8SIA5 GAS2 CDH4 FGFR1 CD8A ZNF608 P2RX1 TREML2 CD96 VSX1 SNX32 TCEAL5 ITPR2 ZNF711 FLI1 CDK6 TMIGD2 MLC1 UGT3A2 GFRA2 CHRDL1 SHE CTSG ZNF454 UBASH3A PTPN7 SPSB4 RAG1 CPNE8 DCLK3 ZNF578 SLC6A3 SCML2 THEMIS ARL5C MGARP ABCC8 PTGER2 ISM1 ZC4H2 XKR5 HOXA9 PRMT8 C2CD4B GAL3ST3 PLTP EDN3 RASGRP2 PRKCB RNASEH2B ZNF883 DPYS PCDHGA3 ZNF257 NMT2 GALNT9 SLC18A2 PNMA8A CD3G DPY19L2 MAP1A GPRASP1 COL2A1

Column: 13148_2019_619_MOESM3_ESM.xlsx-Up-regulated-SYMBOL
Genes (168): FSTL3 UNC93B1 EHF PCOLCE SLC6A12 TMEM40 DQX1 NPB TMEM132A CIMAP1C CCL5 FCRLA NOXO1 ZNF296 HSD3B7 GLYATL2 CXCR5 GJB5 KSR1 SCGB1D2 FBXW7 UPP1 HDAC9 PTPRH SULT2B1 IGF2BP3 REM1 RELB SH2D3A MAPK13 ENTREP3 RTN1 CCND1 MMP11 RUFY4 CSF3 CALML5 SPIB ERBB2 CALHM3 PLA2G4C CHI3L1 TM4SF1 BCL9L GFI1B ZNF267 HAPLN3 RELT PRR15L NGFR LCE1E LRRK1 CARMIL3 PPP1R1B PMEL MEOX1 SH2B3 BICDL2 ALDOC NME2 TNFRSF9 SGPP2 RIN1 CCND2 PDZK1IP1 HSPB2 DHCR24 IL21R PDGFRA UGT1A6 GPRIN1 RBM47 SH2D4B ZBTB32 B3GNT5 PROX1 SLC1A5 MAT1A PPM1E STAP2 RP1L1 ARHGEF2 LMTK2 EML4 TYMP CXCL10 SLC29A3 ETV4 ANK1 CD68 PIM3 NICOL1 PAQR4 RGS16 SCNN1A IL1RN SLC25A22 IL17REL NAV2 EPS8L2 FOSL1 THBS1 PTK6 SBNO2 A2ML1 CEACAM4 ULBP1 ADAM15 SINHCAF KLHL30 NR4A1 RNF207 KLHL5 GDPD1 LCE1C PRDM1 FGF1 LDB3 PYDC1 DERL1 SLC35D4 MUC6 RHPN2 MFSD2A SRPX2 MUC1 ABCA9 KRT80 MGAT3 SLAMF7 FOXI1 SERPING1 COL1A1 CCDC89 NRXN2 TLR1 ZNF804A GPT EME2 ECE1 UTP25 FGFBP1 GPR87 MROH6 PMAIP1 DDHD1 PDGFD TMEM132B ELF3 S100A2 PRAME TICAM1 TRAF7 LRRC56 LY6E HLA-F ITGAX ACTN2 SWAP70 SHROOM3 ZC3H12D CEND1 TRAF3 HTR3E RUNX3 OTX1 MTMR11 ENDOU
